Paper: PMC4943798
Gene lists read by software from the paper's tables and supplementary files (Rummagene). Names were converted to human gene symbols, whatever the organism studied; row order is not kept.

Column: 1679-4508-eins-13-3-0469.nxml--Chemokine; 1679-4508-eins-13-3-0469.nxml--Quimiocina
Caption: e as células natural killer (NK). A outra família é a das quimiocinas CXC (**Quadro 2**)  Quimiocinas: CXC, receptores e função imuneCXCR2?CXCR1, CXCR2CXCR3CXCR4CXCR5CXCR6XCR1XCR2CX3CR1
Genes (19): CXCL3, CXCL6, CXCL14, PPBP, XCL2, CXCL11, CXCL2, CXCL8, CXCL16, CX3CL1, CXCL9, CXCL10, PF4, CXCL17, CXCL12, CXCL1, CXCL13, XCL1, CXCL5

Column: 1679-4508-eins-13-3-0469.nxml--Receptor
Caption: e as células natural killer (NK). A outra família é a das quimiocinas CXC (**Quadro 2**)  Quimiocinas: CXC, receptores e função imuneCXCR2?CXCR1, CXCR2CXCR3CXCR4CXCR5CXCR6XCR1XCR2CX3CR1
Genes (7): CXCR2, CXCR6, CXCR4, CXCR3, CX3CR1, XCR1, CXCR5
